Paper: PMC11415342
Source: Rummagene, which extracts columns of genes from supplementary tables. Genes are given as human symbols even where the study used another organism, and not in the table's order.

Column: mmc2.docx-0-Gene
Genes (8): ADAM17, C1S, CBL, FANCC, LYST, MAP2K1, MYH9, RNF168
